Paper: PMC11439226
Source: Rummagene, which extracts columns of genes from supplementary tables. Genes are given as human symbols even where the study used another organism, and not in the table's order.

Column: 12974_2024_Article_3234.nxml--Antibody
Genes (6): C3, CD55, TH, GAPDH, CD68, DLG4
